Paper: PMC12835361
Gene lists read by software from the paper's tables and supplementary files (Rummagene). Names were converted to human gene symbols, whatever the organism studied; row order is not kept.

Column: fcell-14-1748921.nxml-TABLE_1-Panel_B
Genes (7): CD200, CD248, CD274, CD34, CD36, MCAM, NGFR
